Source: Rummagene, which extracts columns of genes from supplementary tables. Genes are given as human symbols even where the study used another organism, and not in the table's order.

Genes (23): CDH11, BPI, NUDT3, CD27, MAEL, DIPK2A, ERI3, PPFIBP1, APOB, EPM2AIP1, MLH1, GRM4, STAC, TTLL2, HIPK2, CEP43, ASNS, HCRTR2, ASPM, NCAPD2, LBP, CCR6, TYRP1
Column: 12864_2025_11335_MOESM3_ESM.xlsx-Table_S9_cluster_GH100_GJ-Unnamed_11

Paper: PMC11905691
